Paper: PMC12567552
Source: Rummagene, which extracts columns of genes from supplementary tables. Genes are given as human symbols even where the study used another organism, and not in the table's order.

Column: pharmaceuticals-18-01541.nxml-Table_2-Target
Genes (9): STAT3 IL6 MPO TNF HDAC1 PRKCA PTGS2 NFKB1 IL1B
